Paper: PMC7239998
Source: Rummagene, which extracts columns of genes from supplementary tables. Genes are given as human symbols even where the study used another organism, and not in the table's order.

Column: fimmu-11-00657.nxml--Transcription_factor
Caption: we interrogated TCGA dataset to find transcription factors showing strong transcriptional correlations with TDO2 (**Table 2**)  TDO2-targeting transcription factors with correlations to both TDO2 and CYP1B1, ordered by rank productVDRCEBPBMAFBFBN1ELF4STAT6PLEKBNC2PLEK2BATF
Genes (12): GATA1 CEBPB CREB1 JUN REPIN1 MYOD1 GTF3A GATA2 TP53 GATA3 ZNF143 SP1

Column: fimmu-11-00657.nxml--TF
Genes (10): BATF CEBPB PLEK STAT6 PLEK2 FBN1 ELF4 MAFB VDR BNC2
